Source: Rummagene, which extracts columns of genes from supplementary tables. Genes are given as human symbols even where the study used another organism, and not in the table's order.

Genes (10): TLR1 TLR10 TLR2 TLR3 TLR4 TLR5 TLR6 TLR7 TLR8 TLR9
Column: mol-14-9-0645.nxml--Unnamed_0
Caption: evidence exists to support this latter possibility, the expression of various TLRs in enterocytes (**Table 3**)  The expression of Toll-like receptors within the gastrointestinal, pulmonary, and urinary mucosaTLR1TLR2TLR3TLR4TLR5TLR6TLR7TLR8TLR9TLR10TLR11

Paper: PMC2435494
